Gene lists read by software from the paper's tables and supplementary files (Rummagene). Names were converted to human gene symbols, whatever the organism studied; row order is not kept.

Genes (760): ACKR1, ACKR3, ACKR5, ADCYAP1R1, ADGRA1, ADGRA2, ADGRA3, ADGRB1, ADGRB2, ADGRB3, ADGRD1, ADGRD2, ADGRE1, ADGRE2, ADGRE3, ADGRF1, ADGRF3, ADGRF4, ADGRF5, ADGRG1, ADGRG2, ADGRG3, ADGRG4, ADGRG5, ADGRG6, ADGRG7, ADGRL1, ADGRL2, ADGRL3, ADGRL4, ADGRV1, ADORA1, ADORA2A, ADORA2B, ADORA3, ADRA1A, ADRA1B, ADRA1D, ADRA2A, ADRA2B, ADRA2C, ADRB1, ADRB2, ADRB3, AGTR1, AGTR2, APLNR, AVPR1A, AVPR1B, AVPR2, BDKRB1, BDKRB2, BRS3, C3AR1, C5AR1, C5AR2, CALCR, CALCRL, CASR, CCKAR, CCKBR, CCR1, CCR10, CCR2, CCR3, CCR4, CCR5, CCR6, CCR7, CCR8, CCR9, CCRL2, CELSR1, CELSR2, CELSR3, CHRM1, CHRM2, CHRM3, CHRM4, CHRM5, CMKLR1, CMKLR2, CNR1, CNR2, CRHR1, CRHR2, CX3CR1, CXCR1, CXCR2, CXCR3, CXCR4, CXCR5, CXCR6, CYSLTR1, CYSLTR2, DNMT3A, DRD1, DRD2, DRD3, DRD4, DRD5, EDNRA, EDNRB, F2R, F2RL1, F2RL2, F2RL3, FANCB, FFAR1, FFAR2, FFAR3, FFAR4, FPR1, FPR2, FPR3, FSHR, FZD1, FZD10, FZD2, FZD3, FZD4, FZD5, FZD6, FZD7, FZD8, FZD9, GABBR1, GABBR2, GALR1, GALR2, GALR3, GCGR, GHRHR, GHSR, GIPR, GLP1R, GLP2R, GNRHR, GPBAR1, GPER1, GPR101, GPR107, GPR119, GPR12, GPR132, GPR135, GPR137, GPR137B, GPR139, GPR141, GPR142, GPR143, GPR146, GPR148, GPR149, GPR15, GPR150, GPR151, GPR152, GPR153, GPR156, GPR157, GPR158, GPR160, GPR161, GPR162, GPR17, GPR171, GPR173, GPR174, GPR176, GPR179, GPR18, GPR183, GPR19, GPR20, GPR21, GPR22, GPR25, GPR26, GPR27, GPR3, GPR31, GPR32, GPR33, GPR34, GPR35, GPR37, GPR37L1, GPR39, GPR4, GPR45, GPR50, GPR52, GPR55, GPR6, GPR61, GPR62, GPR63, GPR65, GPR68, GPR75, GPR78, GPR82, GPR83, GPR84, GPR85, GPR87, GPR88, GPRC5A, GPRC5B, GPRC5C, GPRC5D, GPRC6A, GRM1, GRM2, GRM3, GRM4, GRM5, GRM6, GRM7, GRM8, GRPR, HCAR1, HCAR2, HCAR3, HCRTR1, HCRTR2, HRH1, HRH2, HRH3, HRH4, HTR1A, HTR1B, HTR1D, HTR1E, HTR1F, HTR2A, HTR2B, HTR2C, HTR4, HTR5A, HTR6, HTR7, KISS1R, LGR4, LGR5, LGR6, LHCGR, LPAR1, LPAR2, LPAR3, LPAR4, LPAR5, LPAR6, LTB4R, LTB4R2, MAS1, MAS1L, MC1R, MC2R, MC3R, MC4R, MC5R, MCHR1, MCHR2, MLNR, MRGPRD, MRGPRE, MRGPRF, MRGPRG, MRGPRX1, MRGPRX2, MRGPRX3, MRGPRX4, MTNR1A, MTNR1B, NMBR, NMUR1, NMUR2, NPBWR1, NPBWR2, NPFFR1, NPFFR2, NPM1, NPSR1, NPY1R, NPY2R, NPY5R, NTSR1, NTSR2, OPN1LW, OPN1SW, OPN3, OPN4, OPN5, OPRD1, OPRK1, OPRL1, OPRM1, OR10A2, OR10A3, OR10A4, OR10A5, OR10A6, OR10A7, OR10AD1, OR10AG1, OR10C1, OR10G2, OR10G3, OR10G4, OR10G7, OR10G8, OR10G9, OR10H1, OR10H2, OR10H3, OR10H4, OR10H5, OR10J1, OR10J5, OR10K1, OR10K2, OR10P1, OR10Q1, OR10R2, OR10S1, OR10T2, OR10V1, OR10W1, OR10X1, OR10Z1, OR11A1, OR11G2, OR11H1, OR11H12, OR11H4, OR11H6, OR11L1, OR12D2, OR12D3, OR13A1, OR13C2, OR13C3, OR13C4, OR13C5, OR13C8, OR13C9, OR13D1, OR13F1, OR13G1, OR13H1, OR13J1, OR14A16, OR14C36, OR14I1, OR14J1, OR1A1, OR1A2, OR1B1, OR1C1, OR1D2, OR1D4, OR1D5, OR1E1, OR1E2, OR1F1, OR1G1, OR1I1, OR1J1, OR1J2, OR1J4, OR1K1, OR1L1, OR1L3, OR1L4, OR1L6, OR1L8, OR1M1, OR1N1, OR1N2, OR1Q1, OR1S1, OR1S2, OR2A12, OR2A14, OR2A2, OR2A25, OR2A4, OR2A5, OR2A7, OR2AE1, OR2AG1, OR2AG2, OR2AK2, OR2AT4, OR2B11, OR2B2, OR2B3, OR2B6, OR2C1, OR2C3, OR2D2, OR2D3, OR2F1, OR2F2, OR2G2, OR2G3, OR2G6, OR2H1, OR2H2, OR2J2, OR2J3, OR2K2, OR2L13, OR2L2, OR2L3, OR2L8, OR2M2, OR2M3, OR2M4, OR2M5, OR2M7, OR2S2, OR2T1, OR2T10, OR2T11, OR2T12, OR2T2, OR2T27, OR2T29, OR2T3, OR2T33, OR2T34, OR2T35, OR2T4, OR2T5, OR2T6, OR2T8, OR2V2, OR2W1, OR2W3, OR2Y1, OR2Z1, OR3A1, OR3A2, OR3A3, OR4A15, OR4A16, OR4A47, OR4A5, OR4B1, OR4C11, OR4C12, OR4C13, OR4C15, OR4C16, OR4C3, OR4C45, OR4C46, OR4C6, OR4D1, OR4D10, OR4D11, OR4D2, OR4D5, OR4D6, OR4D9, OR4E2, OR4F15, OR4F17, OR4F21, OR4F5, OR4F6, OR4K1, OR4K13, OR4K14, OR4K15, OR4K17, OR4K2, OR4K5, OR4L1, OR4M1, OR4M2, OR4N2, OR4N4, OR4N5, OR4P4, OR4Q3, OR4S1, OR4S2, OR4X1, OR4X2, OR51A2, OR51A4, OR51A7, OR51B2, OR51B4, OR51B5, OR51B6, OR51D1, OR51E1, OR51E2, OR51F1, OR51F2, OR51G1, OR51G2, OR51I1, OR51I2, OR51L1, OR51M1, OR51Q1, OR51S1, OR51T1, OR51V1, OR52A1, OR52A5, OR52B2, OR52B4, OR52B6, OR52D1, OR52E2, OR52E4, OR52E6, OR52E8, OR52H1, OR52I1, OR52I2, OR52J3, OR52K1, OR52K2, OR52L1, OR52M1, OR52N1, OR52N2, OR52N4, OR52N5, OR52R1, OR52W1, OR56A1, OR56A3, OR56A4, OR56A5, OR56B1, OR56B4, OR5A1, OR5A2, OR5AC2, OR5AK2, OR5AN1, OR5AP2, OR5AR1, OR5AS1, OR5AU1, OR5B12, OR5B17, OR5B2, OR5B21, OR5B3, OR5C1, OR5D13, OR5D14, OR5D16, OR5D18, OR5F1, OR5H1, OR5H14, OR5H15, OR5H2, OR5H6, OR5I1, OR5J2, OR5K1, OR5K2, OR5K3, OR5K4, OR5L1, OR5L2, OR5M1, OR5M10, OR5M11, OR5M3, OR5M8, OR5M9, OR5P2, OR5P3, OR5T1, OR5T2, OR5T3, OR5V1, OR5W2, OR6A2, OR6B1, OR6B2, OR6B3, OR6C1, OR6C2, OR6C3, OR6C4, OR6C6, OR6C65, OR6C68, OR6C70, OR6C74, OR6C75, OR6C76, OR6F1, OR6K2, OR6K3, OR6K6, OR6M1, OR6N1, OR6N2, OR6P1, OR6Q1, OR6S1, OR6T1, OR6V1, OR6X1, OR6Y1, OR7A10, OR7A17, OR7A5, OR7C1, OR7C2, OR7D2, OR7D4, OR7E24, OR7G1, OR7G2, OR7G3, OR8A1, OR8B12, OR8B2, OR8B3, OR8B4, OR8B8, OR8D1, OR8D2, OR8D4, OR8G1, OR8G5, OR8H1, OR8H2, OR8H3, OR8I2, OR8J1, OR8J3, OR8K1, OR8K3, OR8K5, OR8S1, OR8U1, OR8U3, OR8U8, OR9A2, OR9A4, OR9G4, OR9I1, OR9K2, OR9Q1, OR9Q2, OXER1, OXGR1, OXTR, P2RY1, P2RY10, P2RY11, P2RY12, P2RY13, P2RY14, P2RY2, P2RY4, P2RY6, P2RY8, PRLHR, PROKR1, PROKR2, PTAFR, PTGDR, PTGDR2, PTGER1, PTGER2, PTGER3, PTGER4, PTGFR, PTGIR, PTH1R, PTH2R, QRFPR, RGR, RRH, RXFP1, RXFP2, RXFP3, RXFP4, S1PR1, S1PR2, S1PR3, S1PR4, S1PR5, SCTR, SMO, SSTR1, SSTR2, SSTR3, SSTR4, SSTR5, SUCNR1, TAAR1, TAAR2, TAAR5, TAAR6, TAAR8, TAAR9, TACR1, TACR2, TACR3, TAPT1, TAS1R1, TAS1R2, TAS1R3, TAS2R1, TAS2R10, TAS2R13, TAS2R14, TAS2R16, TAS2R19, TAS2R20, TAS2R3, TAS2R30, TAS2R31, TAS2R38, TAS2R39, TAS2R4, TAS2R40, TAS2R41, TAS2R42, TAS2R43, TAS2R46, TAS2R5, TAS2R50, TAS2R60, TAS2R7, TAS2R8, TAS2R9, TBXA2R, TPRA1, TRHR, TSHR, UTS2R, VIPR1, VIPR2, VN1R1, VN1R2, VN1R4, VN1R5, XCR1, XPR1
Column: bcj201636x5.xlsx-Feuil1-Supplementary_table_5
Caption: Click here for additional data file

Genes (757): ACKR1, ACKR3, ACKR5, ADCYAP1R1, ADGRA1, ADGRA2, ADGRA3, ADGRB1, ADGRB2, ADGRB3, ADGRD1, ADGRD2, ADGRE1, ADGRE2, ADGRE3, ADGRF1, ADGRF3, ADGRF4, ADGRF5, ADGRG1, ADGRG2, ADGRG3, ADGRG4, ADGRG5, ADGRG6, ADGRG7, ADGRL1, ADGRL2, ADGRL3, ADGRL4, ADGRV1, ADORA1, ADORA2A, ADORA2B, ADORA3, ADRA1A, ADRA1B, ADRA1D, ADRA2A, ADRA2B, ADRA2C, ADRB1, ADRB2, ADRB3, AGTR1, AGTR2, APLNR, AVPR1A, AVPR1B, AVPR2, BDKRB1, BDKRB2, BRS3, C3AR1, C5AR1, C5AR2, CALCR, CALCRL, CASR, CCKAR, CCKBR, CCR1, CCR10, CCR2, CCR3, CCR4, CCR5, CCR6, CCR7, CCR8, CCR9, CCRL2, CELSR1, CELSR2, CELSR3, CHRM1, CHRM2, CHRM3, CHRM4, CHRM5, CMKLR1, CMKLR2, CNR1, CNR2, CRHR1, CRHR2, CX3CR1, CXCR1, CXCR2, CXCR3, CXCR4, CXCR5, CXCR6, CYSLTR1, CYSLTR2, DRD1, DRD2, DRD3, DRD4, DRD5, EDNRA, EDNRB, F2R, F2RL1, F2RL2, F2RL3, FFAR1, FFAR2, FFAR3, FFAR4, FPR1, FPR2, FPR3, FSHR, FZD1, FZD10, FZD2, FZD3, FZD4, FZD5, FZD6, FZD7, FZD8, FZD9, GABBR1, GABBR2, GALR1, GALR2, GALR3, GCGR, GHRHR, GHSR, GIPR, GLP1R, GLP2R, GNRHR, GPBAR1, GPER1, GPR101, GPR107, GPR119, GPR12, GPR132, GPR135, GPR137, GPR137B, GPR139, GPR141, GPR142, GPR143, GPR146, GPR148, GPR149, GPR15, GPR150, GPR151, GPR152, GPR153, GPR156, GPR157, GPR158, GPR160, GPR161, GPR162, GPR17, GPR171, GPR173, GPR174, GPR176, GPR179, GPR18, GPR183, GPR19, GPR20, GPR21, GPR22, GPR25, GPR26, GPR27, GPR3, GPR31, GPR32, GPR33, GPR34, GPR35, GPR37, GPR37L1, GPR39, GPR4, GPR45, GPR50, GPR52, GPR55, GPR6, GPR61, GPR62, GPR63, GPR65, GPR68, GPR75, GPR78, GPR82, GPR83, GPR84, GPR85, GPR87, GPR88, GPRC5A, GPRC5B, GPRC5C, GPRC5D, GPRC6A, GRM1, GRM2, GRM3, GRM4, GRM5, GRM6, GRM7, GRM8, GRPR, HCAR1, HCAR2, HCAR3, HCRTR1, HCRTR2, HRH1, HRH2, HRH3, HRH4, HTR1A, HTR1B, HTR1D, HTR1E, HTR1F, HTR2A, HTR2B, HTR2C, HTR4, HTR5A, HTR6, HTR7, KISS1R, LGR4, LGR5, LGR6, LHCGR, LPAR1, LPAR2, LPAR3, LPAR4, LPAR5, LPAR6, LTB4R, LTB4R2, MAS1, MAS1L, MC1R, MC2R, MC3R, MC4R, MC5R, MCHR1, MCHR2, MLNR, MRGPRD, MRGPRE, MRGPRF, MRGPRG, MRGPRX1, MRGPRX2, MRGPRX3, MRGPRX4, MTNR1A, MTNR1B, NMBR, NMUR1, NMUR2, NPBWR1, NPBWR2, NPFFR1, NPFFR2, NPSR1, NPY1R, NPY2R, NPY5R, NTSR1, NTSR2, OPN1LW, OPN1SW, OPN3, OPN4, OPN5, OPRD1, OPRK1, OPRL1, OPRM1, OR10A2, OR10A3, OR10A4, OR10A5, OR10A6, OR10A7, OR10AD1, OR10AG1, OR10C1, OR10G2, OR10G3, OR10G4, OR10G7, OR10G8, OR10G9, OR10H1, OR10H2, OR10H3, OR10H4, OR10H5, OR10J1, OR10J5, OR10K1, OR10K2, OR10P1, OR10Q1, OR10R2, OR10S1, OR10T2, OR10V1, OR10W1, OR10X1, OR10Z1, OR11A1, OR11G2, OR11H1, OR11H12, OR11H4, OR11H6, OR11L1, OR12D2, OR12D3, OR13A1, OR13C2, OR13C3, OR13C4, OR13C5, OR13C8, OR13C9, OR13D1, OR13F1, OR13G1, OR13H1, OR13J1, OR14A16, OR14C36, OR14I1, OR14J1, OR1A1, OR1A2, OR1B1, OR1C1, OR1D2, OR1D4, OR1D5, OR1E1, OR1E2, OR1F1, OR1G1, OR1I1, OR1J1, OR1J2, OR1J4, OR1K1, OR1L1, OR1L3, OR1L4, OR1L6, OR1L8, OR1M1, OR1N1, OR1N2, OR1Q1, OR1S1, OR1S2, OR2A12, OR2A14, OR2A2, OR2A25, OR2A4, OR2A5, OR2A7, OR2AE1, OR2AG1, OR2AG2, OR2AK2, OR2AT4, OR2B11, OR2B2, OR2B3, OR2B6, OR2C1, OR2C3, OR2D2, OR2D3, OR2F1, OR2F2, OR2G2, OR2G3, OR2G6, OR2H1, OR2H2, OR2J2, OR2J3, OR2K2, OR2L13, OR2L2, OR2L3, OR2L8, OR2M2, OR2M3, OR2M4, OR2M5, OR2M7, OR2S2, OR2T1, OR2T10, OR2T11, OR2T12, OR2T2, OR2T27, OR2T29, OR2T3, OR2T33, OR2T34, OR2T35, OR2T4, OR2T5, OR2T6, OR2T8, OR2V2, OR2W1, OR2W3, OR2Y1, OR2Z1, OR3A1, OR3A2, OR3A3, OR4A15, OR4A16, OR4A47, OR4A5, OR4B1, OR4C11, OR4C12, OR4C13, OR4C15, OR4C16, OR4C3, OR4C45, OR4C46, OR4C6, OR4D1, OR4D10, OR4D11, OR4D2, OR4D5, OR4D6, OR4D9, OR4E2, OR4F15, OR4F17, OR4F21, OR4F5, OR4F6, OR4K1, OR4K13, OR4K14, OR4K15, OR4K17, OR4K2, OR4K5, OR4L1, OR4M1, OR4M2, OR4N2, OR4N4, OR4N5, OR4P4, OR4Q3, OR4S1, OR4S2, OR4X1, OR4X2, OR51A2, OR51A4, OR51A7, OR51B2, OR51B4, OR51B5, OR51B6, OR51D1, OR51E1, OR51E2, OR51F1, OR51F2, OR51G1, OR51G2, OR51I1, OR51I2, OR51L1, OR51M1, OR51Q1, OR51S1, OR51T1, OR51V1, OR52A1, OR52A5, OR52B2, OR52B4, OR52B6, OR52D1, OR52E2, OR52E4, OR52E6, OR52E8, OR52H1, OR52I1, OR52I2, OR52J3, OR52K1, OR52K2, OR52L1, OR52M1, OR52N1, OR52N2, OR52N4, OR52N5, OR52R1, OR52W1, OR56A1, OR56A3, OR56A4, OR56A5, OR56B1, OR56B4, OR5A1, OR5A2, OR5AC2, OR5AK2, OR5AN1, OR5AP2, OR5AR1, OR5AS1, OR5AU1, OR5B12, OR5B17, OR5B2, OR5B21, OR5B3, OR5C1, OR5D13, OR5D14, OR5D16, OR5D18, OR5F1, OR5H1, OR5H14, OR5H15, OR5H2, OR5H6, OR5I1, OR5J2, OR5K1, OR5K2, OR5K3, OR5K4, OR5L1, OR5L2, OR5M1, OR5M10, OR5M11, OR5M3, OR5M8, OR5M9, OR5P2, OR5P3, OR5T1, OR5T2, OR5T3, OR5V1, OR5W2, OR6A2, OR6B1, OR6B2, OR6B3, OR6C1, OR6C2, OR6C3, OR6C4, OR6C6, OR6C65, OR6C68, OR6C70, OR6C74, OR6C75, OR6C76, OR6F1, OR6K2, OR6K3, OR6K6, OR6M1, OR6N1, OR6N2, OR6P1, OR6Q1, OR6S1, OR6T1, OR6V1, OR6X1, OR6Y1, OR7A10, OR7A17, OR7A5, OR7C1, OR7C2, OR7D2, OR7D4, OR7E24, OR7G1, OR7G2, OR7G3, OR8A1, OR8B12, OR8B2, OR8B3, OR8B4, OR8B8, OR8D1, OR8D2, OR8D4, OR8G1, OR8G5, OR8H1, OR8H2, OR8H3, OR8I2, OR8J1, OR8J3, OR8K1, OR8K3, OR8K5, OR8S1, OR8U1, OR8U3, OR8U8, OR9A2, OR9A4, OR9G4, OR9I1, OR9K2, OR9Q1, OR9Q2, OXER1, OXGR1, OXTR, P2RY1, P2RY10, P2RY11, P2RY12, P2RY13, P2RY14, P2RY2, P2RY4, P2RY6, P2RY8, PRLHR, PROKR1, PROKR2, PTAFR, PTGDR, PTGDR2, PTGER1, PTGER2, PTGER3, PTGER4, PTGFR, PTGIR, PTH1R, PTH2R, QRFPR, RGR, RRH, RXFP1, RXFP2, RXFP3, RXFP4, S1PR1, S1PR2, S1PR3, S1PR4, S1PR5, SCTR, SMO, SSTR1, SSTR2, SSTR3, SSTR4, SSTR5, SUCNR1, TAAR1, TAAR2, TAAR5, TAAR6, TAAR8, TAAR9, TACR1, TACR2, TACR3, TAPT1, TAS1R1, TAS1R2, TAS1R3, TAS2R1, TAS2R10, TAS2R13, TAS2R14, TAS2R16, TAS2R19, TAS2R20, TAS2R3, TAS2R30, TAS2R31, TAS2R38, TAS2R39, TAS2R4, TAS2R40, TAS2R41, TAS2R42, TAS2R43, TAS2R46, TAS2R5, TAS2R50, TAS2R60, TAS2R7, TAS2R8, TAS2R9, TBXA2R, TPRA1, TRHR, TSHR, UTS2R, VIPR1, VIPR2, VN1R1, VN1R2, VN1R4, VN1R5, XCR1, XPR1
Column: bcj201636x6.xlsx-Feuil6-Supplementary_table_6
Caption: Click here for additional data file

Genes (18): ADGRG1, ADGRG3, C5AR1, CCR1, CCR2, CX3CR1, FPR1, GABBR1, GPR174, GPR183, HTR7, NMUR1, OR2W3, P2RY13, P2RY2, PTAFR, SUCNR1, VIPR1
Column: bcj201636x8.xlsx-Feuil1-Unnamed_2
Caption: Click here for additional data file

Paper: PMC5141352
